Paper: PMC9945835
Gene lists read by software from the paper's tables and supplementary files (Rummagene). Names were converted to human gene symbols, whatever the organism studied; row order is not kept.

Column: 41467_2023_36637_MOESM8_ESM.xlsx-Figure_3A-celltype; 41467_2023_36637_MOESM8_ESM.xlsx-Figure_S4A-celltype; 41467_2023_36637_MOESM8_ESM.xlsx-Figure_S4B-Cluster
Genes (6): C2, C3, C4A, C5, C6, C7

Column: 41467_2023_36637_MOESM8_ESM.xlsx-Figure_4F-Unnamed_2; 41467_2023_36637_MOESM8_ESM.xlsx-Figure_4F-Unnamed_6
Genes (173): ABL2, AKT3, ANTXR1, APBB1IP, ARF6, ARHGEF12, ARRB2, ATF4, BCL2A1, BIRC2, BMP4, CASP1, CCL18, CCL2, CCNB2, CCND2, CD81, CDC20, CDK1, CDKN1A, CDKN2A, CDKN2B, CDKN2C, CEBPB, CFLAR, CLEC7A, COL1A1, COL1A2, COL3A1, COL4A1, COL4A2, COL6A1, COL6A2, CTSF, CTSK, CTSL, CTSO, CX3CL1, CXCL1, CXCL10, CXCL13, CXCL2, CXCL3, CXCL8, CXCL9, CYBA, DOCK2, DUSP2, EDN1, EGR1, EIF2S1, EIF4E, EIF4EBP1, ENAH, ENO1, EPHA2, ETS2, EVL, F2R, F2RL3, F3, FCER1G, FLT1, FN1, FOSL1, FOXO3, GABARAPL1, GADD45A, GADD45B, GAPDH, GNG12, HBEGF, HCK, HSP90AA1, HSP90AB1, HSPA2, HSPB1, ICAM1, ICOS, ID1, ID2, IFNGR2, IL2RG, INSR, ITGA1, ITGA2, ITGA5, ITGA6, ITGA8, ITGAL, ITGAV, ITGB2, ITGB6, ITK, JAG1, JAK1, KLF2, KRT15, KRT16, KRT17, KRT18, LAMA3, LAMA4, LAMC2, LCP2, LDHB, LIF, LILRB4, LPAR4, LSP1, LY96, MAD2L1, MAP1LC3B, MAP2K3, MAP2K6, MCL1, MCM3, MCM7, MMP1, MMP14, MMP2, MMP3, MYC, NAMPT, NFKB1, NFKBIB, NOX4, NR4A1, ORC6, PCNA, PDGFD, PDGFRB, PFN1, PGK1, PIK3CG, PLCG2, PPP1CA, PPP2CA, PPP2CB, PPP2R2A, PTGS2, PTTG1, PYCARD, RASGRP3, RBX1, RHEB, ROCK2, S100A8, SAV1, SERPINE1, SFN, SGK1, SMAD3, SNAI2, SPHK1, STAT1, STAT2, TEAD4, TEK, TFDP1, THBD, TIMP1, TNFAIP3, TNFSF10, TNXB, TRAF4, TXNIP, VCAM1, VDAC2, VEGFB, VWF, YWHAB, YWHAE

Column: 41467_2023_36637_MOESM8_ESM.xlsx-Figure_5E-Unnamed_2; 41467_2023_36637_MOESM8_ESM.xlsx-Figure_5E-Unnamed_6
Genes (69): ATF4, ATP2A3, ATP2B4, BTK, BUB1, BUB3, C2, C3, C4A, CCND3, CD14, CD3D, CD3E, CD3G, CD8B, CDKN2A, CDKN2D, CTSB, CTSO, CTSS, CTSW, CXCL8, DLG1, E2F2, FOS, FXYD2, GNAI1, GNAQ, GRAP2, GSK3B, GTF2I, GTSE1, GZMB, IL1B, INSR, KCNMB1, LCP2, LMNB1, LYN, MAP3K5, MCM3, MDM4, MEF2C, MYLK, NCK1, NFKB1, ORC6, PAK2, PARP1, PIK3CD, PLCB1, PTTG2, RASGRP1, RBX1, RGS2, RHOA, ROCK1, RRM2, SLC25A5, SLC25A6, SPTAN1, SYK, TUBA1A, TUBA1B, VASP, VDAC1, VDAC2, VDAC3, ZAP70

Column: 41467_2023_36637_MOESM8_ESM.xlsx-Figure_6E_1-Unnamed_2
Genes (77): ADAR, ADCY3, ARRB2, BCL2A1, CASP1, CCL18, CCL2, CCL4, CCL7, CCND3, CCR2, CD40, CDKN1A, CISH, CSF1, CSF2RB, CXCL10, CXCL11, CXCL2, CXCL3, CXCL9, CYBB, EDN1, F13A1, FAU, FCGR2A, FGR, FOS, GADD45B, GNG10, GRB2, GSK3B, HBEGF, HSP90AA1, HSP90B1, ICAM1, IFNGR1, IFNGR2, IL10RA, IL15, IL15RA, IL17RA, IL27RA, IL4R, IL6R, IRF1, IRF7, ISG15, JAK1, JAK2, JAK3, LYN, MCL1, MX1, NFKB2, PIM1, PLAU, PLCG2, PTPN6, RIGI, S100A8, S100A9, SOCS1, SOCS3, SPP1, STAT2, STAT5A, TLR2, TLR8, TNFRSF1B, TNFSF14, TOLLIP, TRADD, TRAF1, TRAF3, TRIM25, UBA52

Column: 41467_2023_36637_MOESM8_ESM.xlsx-Figure_6E_1-Unnamed_6
Genes (598): ACADVL, ACAP1, ACOT9, ACSL1, ACTR3, ADAR, ADCY3, ADRM1, AFF4, AHSA1, AIM2, AK4, AKR1A1, ALAS1, ALDH1A2, ANP32A, ANPEP, ANXA11, APOBEC3A, APOBEC3B, APOC1, APOE, APOL1, APOL2, APOL3, ARAP1, ARF3, ARHGDIA, ARHGDIB, ARID5A, ARL8B, ARPC2, ARRB2, ASCL2, ATF3, ATF5, ATG3, ATP1B1, ATP1B3, ATP6V0A1, ATP6V0C, ATP6V0D1, ATP6V1B2, ATP6V1C1, ATP6V1F, AURKAIP1, B3GNT2, B4GALT5, BACH1, BAG3, BAK1, BANF1, BAZ2A, BCKDK, BCL2A1, BCL6, BID, BIN2, BST1, BTG2, BTG3, CA2, CACYBP, CALCOCO2, CALM3, CAPG, CASP1, CCL18, CCL2, CCL4, CCL7, CCND3, CCNL1, CCR2, CCRL2, CD300A, CD36, CD37, CD38, CD40, CD44, CD48, CD52, CD53, CD63, CD68, CD82, CD83, CDC42EP3, CDKN1A, CDKN1B, CDS2, CERT1, CFL1, CHCHD7, CHORDC1, CHST11, CIITA, CIRSR, CISH, CKAP4, CLCN7, CLEC4E, CLEC5A, CLIC1, CLIC4, CLN8, COTL1, COX6A1, COX7C, COX8A, CPD, CRIP1, CSF1, CSF2RB, CST3, CTSB, CTSL, CXCL10, CXCL11, CXCL2, CXCL3, CXCL9, CYBB, CYCS, CYFIP1, CYP1B1, CYP27A1, DBI, DDX3Y, DEK, DENND1B, DENND3, DESI1, DHX58, DIAPH2, DMXL2, DNAJA4, DNAJB4, DNAJB6, DNAJC7, DNPEP, DOCK4, DOK3, DPM3, DRAM1, DRAP1, DUSP6, DYNLT1, EDN1, EGR2, EIF1, EIF3G, EIF5A, ELMO2, EMP3, ETV6, ETV7, EXOSC4, F13A1, FABP5, FAR2, FAU, FBP1, FBXO7, FCGR1A, FCGR2A, FCGR2B, FCHSD2, FCN1, FDX1, FFAR2, FGD2, FGR, FHL3, FKBP1A, FKBP4, FKBP8, FLOT1, FLT1, FNDC3B, FOLR3, FOS, FTH1, FTL, G0S2, G6PD, GABARAPL2, GADD45B, GAS7, GBP1, GBP2, GCA, GCNT1, GDI1, GIMAP4, GK, GLA, GLRX, GLS, GLUL, GM2A, GMFG, GMPR, GNA13, GNAS, GNG10, GNS, GPSM3, GRB2, GRN, GSAP, GSDMD, GSK3B, GSN, GSTK1, GTF2E2, GUK1, GYPC, H1-2, H2AC6, H2BC12, HBEGF, HCFC1, HCLS1, HEG1, HERC5, HESX1, HIF1A, HIVEP2, HK3, HLA-A, HLA-B, HLA-C, HLA-DQB2, HLA-DRB1, HLA-E, HLA-F, HLA-G, HMGA1, HPSE, HSP90AA1, HSP90B1, HSPA1A, HSPA4, HSPA6, HSPA8, HSPB1, HSPH1, HTATIP2, ICAM1, IDO1, IFI30, IFI35, IFI6, IFIT2, IFIT3, IFNGR1, IFNGR2, IGF2R, IGFBP2, IGFBP7, IGSF6, IL10RA, IL15, IL15RA, IL17RA, IL18BP, IL1RN, IL27RA, IL4R, IL6R, ILK, INHBA, IRF1, IRF7, IRF8, ISG15, ISG20, ITGAL, ITGAX, ITGB2, IVNS1ABP, JAK1, JAK2, JAK3, KARS1, KCNE1, LAIR1, LAP3, LAPTM5, LAT2, LCP1, LCP2, LGALS3BP, LGALS9, LGMN, LILRA1, LILRA5, LILRB1, LILRB3, LILRB4, LIMK2, LITAF, LPAR1, LRP10, LSP1, LST1, LTA4H, LY6E, LYN, LYST, M6PR, MAP1LC3B, MAP7D1, MARCKS, MBOAT7, MBP, MCL1, MFN1, MFSD12, MIIP, MRPL18, MRPS15, MSN, MSRB1, MT2A, MTCH1, MTF1, MTHFD2, MTHFS, MTMR14, MX1, MXD1, MYCBP2, MYO9B, NAA50, NAB2, NANS, NAPA, NARF, NCF2, NCF4, NDUFA3, NDUFS6, NDUFS7, NDUFV2, NFKB2, NFKBIE, NIBAN1, NOAZFP, NR4A1, NSMAF, NUCB1, OGFR, OLFML2B, OLR1, OPTN, P2RX4, P2RX7, PAFAH1B1, PANK2, PARK7, PARP12, PDE4DIP, PFDN5, PFKFB3, PFN1, PGAM1, PI3, PILRA, PIM1, PKM, PLA2G7, PLAAT4, PLAU, PLAUR, PLBD1, PLCG2, PLEK, PLEKHB2, PLEKHO2, PML, PNRC1, POLR2E, POLR2L, PPP1R11, PPP1R15A, PPP4C, PPP4R2, PRRC2C, PRRG4, PSAP, PSMA5, PSMB10, PSMB8, PSMB9, PSME2, PSTPIP2, PTAFR, PTPN1, PTPN6, PTPRE, QSOX1, RAB13, RAB1A, RAB20, RAB7A, RAB9A, RACK1, RALB, RALY, RAPGEF2, RBCK1, RBM3, RBM47, REL, RFXANK, RGL1, RGS1, RGS10, RHBDF2, RHEB, RHOG, RHOH, RHOQ, RIGI, RIPK2, RIT1, RNF114, RNF19B, RNH1, RPL10, RPL10A, RPL13, RPL24, RPL26, RPL29, RPL3, RPL36A, RPL37, RPL38, RPL39, RPLP1, RPS16, RPS17, RPS25, RPS6, RRBP1, RSRP1, RUNX1, S100A10, S100A12, S100A4, S100A8, S100A9, SAMD4A, SAP18, SAT1, SCARB2, SCPEP1, SDCBP, SDF4, SEC62, SECTM1, SERPINA1, SERPINB2, SERPINB9, SERPING1, SERPINH1, SERTAD3, SFT2D2, SGSH, SH2B2, SH3BP2, SIRPB1, SLAMF7, SLAMF8, SLC11A1, SLC15A3, SLC1A3, SLC23A2, SLC25A6, SLC27A3, SLC2A3, SLC2A6, SLC30A1, SLC31A2, SLC39A8, SLCO2B1, SLIRP, SMCHD1, SMCO4, SMPDL3A, SNRPA, SNRPA1, SNX10, SNX3, SOCS1, SOCS3, SOD2, SPAG9, SPG21, SPHK1, SPI1, SPP1, SPSB1, SQSTM1, SRGAP2, SRI, ST3GAL1, STAT2, STAT5A, STIP1, STX11, STX4, STXBP2, SUB1, SUPT4H1, SUSD6, SZRD1, TANK, TAOK1, TAP1, TAP2, TBC1D2, TCF7L2, TCIRG1, TCP1, TFEC, TGFB1, TGM2, THEMIS2, TIMM10, TKT, TLR2, TLR8, TM2D3, TMBIM1, TMEM109, TMEM126B, TMEM38B, TMSB10, TNFRSF14, TNFRSF1B, TNFSF10, TNFSF14, TNIP1, TNIP3, TNS3, TOLLIP, TOM1, TOP1, TOR3A, TPMT, TPST2, TPT1, TRADD, TRAF1, TRAF3, TRAFD1, TREM1, TRIM22, TRIM25, TSC22D4, TUBA1B, TXN, TXNRD1, TYMP, TYROBP, UBA52, UBC, UBE2A, UBE2B, UBE2J1, UBE2L3, UBE2L6, UBR4, UBXN1, UNC119, UPP1, UQCRC1, USP15, USP18, USP22, VAMP5, VASP, WARS1, WBP2, WSB1, WTAP, YBX1, YKT6, YY1, ZC3H12A, ZFP36, ZFYVE16, ZYX

Column: 41467_2023_36637_MOESM8_ESM.xlsx-Figure_6E_2-Unnamed_2
Genes (61): ADAR, ARRB2, BCL3, BIRC3, CASP1, CCL4, CCR1, CCR6, CD40, CDKN1A, CSF1, CXCL10, CXCL11, CXCL9, CXCR6, CYLD, FGR, FOS, GADD45B, GADD45G, GNG10, GRB2, HRAS, ICAM1, IFNG, IFNGR2, IL10RA, IL10RB, IL13RA1, IL15RA, IL27RA, IRF1, IRF7, ISG15, JAK1, JAK3, LCK, LTB, LYN, MCL1, MX1, MYC, OSM, PDGFA, PIK3CD, PIM1, PLAU, PTPN6, RIGI, SOCS1, SOCS3, SPP1, STAT2, TICAM1, TLR2, TNF, TNFRSF1B, TRADD, TRAF1, UBA52, ZAP70

Column: 41467_2023_36637_MOESM8_ESM.xlsx-Figure_6E_2-Unnamed_6
Genes (544): ACAP1, ACP5, ACSL1, ACTR3, ADAM19, ADAR, ADRM1, AHNAK, AHSA1, AIDA, AIM2, ANP32A, ANPEP, ANTKMT, ANXA11, ANXA2, AP2S1, APH1A, APOBEC3A, APOBEC3G, APOC1, APOL1, APOL3, APOL6, ARF3, ARHGDIB, ARL6IP5, ARL8B, ARPC2, ARRB2, ASXL1, ATF3, ATF5, ATG3, ATP6V1B2, B2M, BACH1, BAG3, BAK1, BBLN, BCAP31, BCKDK, BCL2L11, BCL3, BID, BIRC3, BRD2, BTF3, BTG2, BTG3, BTN3A2, C21orf91, CACYBP, CALCOCO2, CALM3, CASP1, CCDC85B, CCL4, CCR1, CCR6, CCRL2, CCT8, CD2, CD37, CD38, CD40, CD44, CD48, CD52, CD63, CD7, CD74, CD82, CD83, CDKN1A, CFL1, CHCHD7, CHORDC1, CHST12, CKAP4, CLEC2D, CLEC5A, CLIC1, CMTR1, CORO1A, COTL1, COX6A1, COX7C, CRIP1, CRIP2, CSDE1, CSF1, CTBS, CTSB, CXCL10, CXCL11, CXCL9, CXCR6, CYCS, CYLD, CYP1B1, CYTH4, CYTIP, DAAM1, DAPP1, DBI, DCP1A, DDOST, DENND1B, DENND3, DESI1, DHX58, DNAJC15, DNPH1, DOK2, DRAM1, DRAP1, DYNLT1, EEF1B2, EFR3A, EGR2, EIF1, EIF3D, EIF3E, EIF3G, EIF3H, EIF3I, EIF3L, EIF4A2, EIF5A, ELMO2, ENDOD1, ENO1, ERGIC3, ERP44, ETHE1, ETV6, ETV7, FAM3C, FASLG, FBXO7, FCGR1A, FCN1, FDX1, FES, FGR, FKBP11, FKBP1A, FKBP4, FKBP8, FLOT1, FNBP1, FNDC3B, FOLR3, FOS, FPR1, FXR1, G0S2, G6PD, GABARAPL2, GADD45B, GADD45G, GAPDH, GBP1, GBP2, GCLM, GIMAP4, GK, GLUL, GM2A, GMFG, GNA15, GNG10, GPSM3, GPX7, GRAMD1B, GRB2, GSDMD, GSTK1, GSTP1, GTF2E2, GUK1, GYPC, GZMA, GZMB, H2AC6, HCFC1, HCLS1, HDLBP, HERC5, HIF1A, HLA-A, HLA-B, HLA-C, HLA-E, HLA-F, HLA-G, HMGA1, HRAS, HSP90AA1, HSP90AB1, HSPA1A, HSPA4, HSPA6, HSPA8, HSPB1, HSPH1, HUWE1, ICAM1, ID3, IDH2, IDO1, IFI35, IFITM1, IFNG, IFNGR2, IL10RA, IL10RB, IL13RA1, IL15RA, IL17RA, IL1RN, IL27RA, IL32, ILK, INTS12, IRF1, IRF7, IRF8, ISG15, ISG20, ISOC1, ITGAX, ITGB1, ITGB2, ITM2C, JAK1, JAK3, KARS1, KCNA3, KCNE1, KEAP1, KIAA0040, KIR2DL4, KRT81, LAG3, LAMP3, LAMTOR5, LAP3, LAPTM5, LAT2, LCK, LCP1, LCP2, LDHB, LGALS1, LGALS9, LGMN, LILRA5, LILRB3, LIMK2, LITAF, LMAN2, LMO4, LPXN, LRP10, LRPAP1, LRRC59, LSP1, LTB, LY6E, LYN, LYRM4, LYST, M6PR, MAP4, MATK, MAX, MBP, MCL1, MFN1, MMADHC, MPG, MRPL33, MRPL9, MRPS15, MSN, MSRB1, MT1F, MTA2, MTCH1, MTHFD2, MX1, MXD1, MYC, MYCBP2, MYH9, MZB1, MZT2A, N4BP1, NAB2, NAPA, NARF, NCAM1, NCF2, NCF4, NDUFS6, NDUFS7, NDUFV2, NELFE, NFKBIE, NOAZFP, NOSIP, NRBP1, NUCB1, OASL, OGFR, OLA1, OPTN, OSM, OXA1L, P4HB, PARK7, PARP1, PDCD1, PDE4DIP, PDGFA, PDIA6, PFDN5, PFKFB3, PFN1, PGAM1, PGK1, PHB2, PHLDA1, PHTF1, PI3, PIK3CD, PILRA, PIM1, PIM2, PKM, PLAAT4, PLAU, PLEK, PLEKHO2, PML, POLR1D, POLR2E, PPDPF, PPP1R11, PPP1R15A, PPP4C, PRELID3B, PRKD2, PSMA4, PSMA5, PSMA7, PSMB1, PSMB10, PSMB2, PSMB6, PSMB7, PSMB8, PSMB9, PSME2, PSTPIP1, PSTPIP2, PTGDS, PTGER4, PTMS, PTPN1, PTPN6, PTPN7, PYCARD, RAB20, RAB2A, RAB7A, RACK1, RALY, RANBP1, RBCK1, RBM3, RBMS1, RBPJ, RFXANK, RGS10, RGS19, RHBDF2, RHOG, RHOH, RIGI, RIPK2, RNF114, RPL10A, RPL13, RPL13A, RPL22, RPL24, RPL28, RPL29, RPL3, RPL37, RPL38, RPL39, RPL5, RPL8, RPN1, RPS10, RPS16, RPS21, RPS25, RPS4Y1, RPS6, RPS6KB2, RPS7, RPS8, RRBP1, RSAD2, RTP4, S100A12, S100A4, S100A9, SACM1L, SAP18, SART1, SAT1, SCPEP1, SDF4, SDHA, SERBP1, SERP1, SERPINA1, SERPINB1, SERPINB9, SERPINH1, SH2B2, SH3BP2, SHFL, SIRPB1, SLAMF7, SLC25A3, SLC25A6, SLC2A3, SLC31A2, SLC39A8, SLFN12, SLPI, SMCO4, SNRPB, SNX10, SNX3, SNX6, SOCS1, SOCS3, SOD2, SP140, SPHK1, SPI1, SPN, SPP1, SPSB1, SQSTM1, SRGAP2, SRI, SRPRA, SSR4, ST3GAL1, ST6GAL1, STAT2, STAU1, STK17A, STRAP, STX4, SUB1, SZRD1, TANK, TAOK1, TAP1, TAX1BP1, TBC1D1, TCIRG1, TCP1, TERF2IP, TICAM1, TIMM10, TINF2, TKT, TLR2, TM2D3, TMC6, TNF, TNFRSF14, TNFRSF1B, TNFSF10, TNFSF13, TNIP1, TNIP3, TOMM20, TOMM22, TOP1, TPGS2, TPM3, TPM4, TPT1, TRADD, TRAF1, TRAFD1, TRANK1, TRAPPC3, TRIM21, TRPV2, TSC22D3, TSHZ2, TSPO, TUFM, TXN, TYMP, TYROBP, UBA52, UBC, UBE2J1, UBE2L6, UBXN1, UFC1, UQCRC1, USP10, USP15, USP18, USP22, VAMP5, VAMP8, VOPP1, WARS1, WIPF1, WTAP, XBP1, XPA, ZAP70, ZBTB32, ZC3H12A, ZC3HAV1, ZFP36, ZYX

Column: 41467_2023_36637_MOESM8_ESM.xlsx-Figure_6E_3-Unnamed_2
Genes (28): CCL2, CCL4, CCL8, CCR1, CD14, CDC42, CSNK2A1, CXCL10, CXCL8, ERC1, FGR, FOS, FOSB, GADD45B, HSP90AA1, HSP90AB1, ICAM1, IL18R1, JUN, JUNB, MAP2K6, MYD88, NFKBIA, PLAU, STAT5B, TLR4, TNFRSF1B, TNFSF14

Column: 41467_2023_36637_MOESM8_ESM.xlsx-Figure_6E_3-Unnamed_6
Genes (383): AAAS, ABCB9, ABCC5, ABHD5, ACACA, ACBD3, ACSL3, ACSL4, ACTA2, ACTB, ADGRE5, AGBL2, AGGF1, AKAP17A, AKR1C1, ALDH2, ALOX5, ALOX5AP, ANKLE2, ANP32A, APBA1, APBB2, APOBEC3A, AQP3, ARAP1, ARHGEF12, ARHGEF40, ARL8B, ARPC2, ASAH1, ATAD2, ATF3, ATP6V0C, ATP6V0D1, ATP6V1B2, ATP8A1, ATXN2, AUH, B2M, BBIP1, BCAS1, BCAS4, BCLAF1, BST2, C12orf43, CAMKMT, CARD8, CASP1, CBX5, CCDC85B, CCL2, CCL4, CCL8, CCR1, CCRL2, CD14, CD22, CD3G, CD48, CD63, CD69, CD83, CDC40, CDC42, CDH17, CDH6, CDKN1A, CFD, CH25H, CHAF1B, CHD1, CHI3L2, CHSY1, CIRBP, CIRSR, CKLF, CLASP1, CLCN7, CMTM6, CNN2, CNPY3, COPS2, COX15, CSNK2A1, CTH, CTSB, CTSD, CXCL10, CXCL8, CYTH1, DBR1, DDIT3, DLG1, DNAJB9, DNAJC24, DRAP1, DRG1, DUSP1, E2F5, EAPP, EGR1, EHMT1, EIF1, ELP4, EMC1, EPM2A, ERBB3, ERC1, ERLIN1, ERN2, ETS2, EXOSC4, FCER1G, FCGR1A, FFAR2, FGFBP1, FGR, FKBP5, FLNA, FOLR3, FOS, FOSB, FRAT2, FTH1, FTL, FUZ, G0S2, GABARAPL2, GADD45B, GALNT6, GATAD1, GBP1, GLO1, GLRX5, GLUD1, GNPDA1, GPX2, GRSF1, GSTO1, GTF2A2, GTPBP3, GYG1, H2BC21, HDAC7, HEMK1, HLA-A, HLA-E, HLA-F, HNRNPH1, HSP90AA1, HSP90AB1, HSPA13, HSPA1A, HSPH1, ICAM1, IDI1, IDO1, IER2, IFI27, IFI30, IFITM2, IFRD1, IFT81, IKZF5, IL18R1, IL1RAP, IL33R, IPO5, IRS2, ISG15, ITM2B, ITPA, IVD, JUN, JUNB, KLHL2, KLHL27, L3MBTL1, LBR, LDHA, LEPROTL1, LGALS3, LIMS1, LIPG, LITAF, LPCAT1, LRCH3, LY6E, LY9, M6PR, MAFF, MAFG, MALL, MAN2B2, MAP2K6, MAP4K4, MBNL1, MBP, METTL9, MRPS7, MSH6, MTHFD2L, MTHFS, MTPAP, MTRF1, MXD1, MXRA7, MYD88, MYH11, MYLK, MYLK3, MYO19, NASP, NCBP1, NFKBIA, NMI, NMT2, NOL10, NOP10, NPY1R, NSFL1C, OAZ3, OPTN, OTOF, PAIP1, PAK2, PCDHB13, PDE4B, PDGFA, PDLIM2, PER1, PFKM, PGLS, PHACTR1, PHC2, PHF20L1, PI3, PIGN, PIGT, PLA2G2D, PLAC8, PLAU, PLAUR, PLEK, PLEKHB2, PLEKHO2, PLLP, PLPP3, PLSCR1, PLXDC1, POMP, POMT2, PPIP5K2, PPP1R15A, PRDX6, PRKAG1, PRKAG2, PRKDC, PSAP, PSMG1, PSTPIP2, PTCD1, PTEN, PTGIS, PTP4A1, RAB11FIP1, RAB1A, RABAC1, RAD1, RALGDS, RASA2, RBBP4, RBMS3, RBMX2, RCN2, RESF1, RFX7, RMND1, RPL26, RPP14, RPS24, RPS4Y1, RPS6KA5, RRAGC, RSAD2, RSL24D1, S100A10, S100A12, SARAF, SAT1, SCGB1A1, SCN7A, SDCBP, SDHC, SEC61B, SEC61G, SELL, SELPLG, SERP1, SERPINB3, SERPINB6, SGCE, SIAH2, SIDT2, SIRPA, SLAMF7, SLC25A16, SLC25A37, SLC35E3, SLC47A1, SNTB2, SNX2, SOCS1, SOD2, SORL1, SP140, SPAG9, SPCS3, SPG7, SPHK1, SPRR3, SQSTM1, SSR4, ST3GAL4, ST8SIA5, STAT5B, STEAP4, STK17A, SULT1A1, SUSD5, TAF12, TANK, TAOK1, TBC1D2, TBXAS1, TCTN2, TFEC, THADA, TLE3, TLR4, TMBIM6, TMED10, TMED2, TMEM248, TMEM258, TMPRSS4, TMSB10, TNC, TNFAIP6, TNFAIP8, TNFRSF14, TNFRSF1B, TNFRSF9, TNFSF14, TNNT2, TNS3, TOM1, TPD52, TRIM52, TSC22D3, TUBD1, TXN, UBA7, UBC, UBE2D1, UQCR11, URB1, USP18, USP33, USP9Y, VAMP5, VAPA, VASH1, VEGFA, VPS35, WARS1, WDR62, WFDC2, ZFP64, ZNF419, ZNF506, ZNF562, ZSCAN31

Column: 41467_2023_36637_MOESM8_ESM.xlsx-Figure_6E_4-Unnamed_2
Genes (56): ADAR, BIRC3, CCL2, CCL4, CCL5, CCL8, CCR1, CD28, CD4, CD40LG, CD8A, CD8B, CSF1, CTLA4, CXCL10, CXCL13, CXCL8, CXCL9, CXCR6, CYLD, EIF2AK2, FGR, FOS, GADD45G, GNG10, GRB2, ICAM1, ICOS, IFIH1, IFNG, IRF1, IRF7, ISG15, JAK1, JAK3, LCP2, LTB, LY96, LYN, MAP3K8, MX1, MX2, NFKBIA, NFKBIE, PLAU, PTPRC, RAC1, RIGI, SOCS3, STAT2, TNF, TNFRSF1B, TNFSF14, TRAF1, TRIM25, UBA52

Column: 41467_2023_36637_MOESM8_ESM.xlsx-Figure_6E_4-Unnamed_6
Genes (543): ABCG1, ACAP1, ACOT7, ACSL1, ACTR3, ADA, ADAM19, ADAR, ADGRG3, ADI1, ADSL, ALDH9A1, ALOX5AP, AMFR, ANKRD55, ANXA7, AP2S1, APOBEC3A, APOBEC3G, APOL2, APOL6, ARHGDIB, ARHGEF3, ARID5A, ARL2, ARL6IP5, ARL8B, ARPC2, ATP1B3, ATP6V0D1, ATP6V1B2, ATP6V1F, AXL, B3GNT2, BAG3, BAK1, BANF1, BCL2L14, BIRC3, BIRC5, BSG, BTF3, BTG3, BTN3A2, C1GALT1, C1QBP, CACYBP, CALCOCO2, CALR, CAMK1, CARHSP1, CBR3, CCDC170, CCL2, CCL4, CCL5, CCL8, CCNG1, CCR1, CCRL2, CCT6A, CCT8, CD2, CD200, CD28, CD320, CD38, CD4, CD40LG, CD44, CD47, CD48, CD52, CD68, CD74, CD82, CD83, CD8A, CD8B, CD99, CDK1, CDKN1A, CDT1, CEACAM1, CENPA, CENPM, CENPU, CFL1, CH25H, CHORDC1, CHST12, CKS1B, CLEC7A, CLIC1, CLNS1A, CLSPN, CLTB, COPS3, CORO1A, CORO1B, COTL1, COX6A1, COX7A2, COX7A2L, COX7C, COX8A, COXFA4, CREM, CSDE1, CSF1, CSF2RB, CTLA4, CTSB, CXCL10, CXCL13, CXCL8, CXCL9, CXCR6, CYLD, CYRIB, CYTIP, DAAM1, DAPP1, DBI, DBN1, DCK, DDOST, DDX3Y, DEK, DESI1, DGCR6L, DIAPH3, DNAJA2, DNAJB6, DNAJC15, DNMT1, DNPH1, DPF3, DUSP4, DYNLT1, EEF1B2, EIF2AK2, EIF3D, EIF3H, EIF3I, EIF3L, ENDOD1, ENO1, ETFA, ETV6, ETV7, EZH2, FASLG, FCER1G, FCGR1A, FCGR3B, FCN1, FEN1, FES, FGR, FHL3, FKBP1A, FKBP4, FKBP8, FLOT1, FNBP1, FOLR3, FOS, FOSB, FTH1, G0S2, GADD45G, GAPDH, GBP1, GBP2, GIMAP4, GK, GLRX, GLUL, GMNN, GMPR, GNA15, GNG10, GNLY, GRAMD1B, GRB2, GRN, GSDMD, GSTK1, GSTO1, GTF2B, GTF2E2, GUK1, GYPC, GZMK, H1-10, H1-2, H1-5, H2AX, H2AZ2, H2BC21, HAX1, HERC5, HIF1A, HLA-A, HLA-B, HLA-DMA, HLA-DPA1, HLA-DRB1, HLA-F, HMGA1, HPGD, HPSE, HSP90AA1, HSP90AB1, HSPA1A, HSPA6, HSPA8, HSPB1, HSPH1, HTATSF1, ICAM1, ICOS, IDH2, IDO1, IFI16, IFI35, IFIH1, IFIT2, IFIT3, IFNG, IFNGR2, IGSF6, IL12RB2, IL15RA, IL1RN, IL21, ILK, IRF1, IRF7, ISG15, ITGAX, ITGB1, ITGB1BP1, ITGB2, JAK1, JAK3, KEAP1, KIAA0040, KLF2, KLRK1, LAIR1, LAMP3, LAP3, LAPTM5, LAT2, LCP2, LDHA, LDHB, LETMD1, LGALS9, LIMA1, LIMS1, LIMS2, LITAF, LMAN2, LPIN2, LPXN, LRP10, LTB, LY96, LYN, LYRM4, MACROH2A1, MAF, MAP3K8, MBP, MCL1, MFHAS1, MIF, MKRN1, MMADHC, MORC3, MRPL11, MRPL13, MRPL15, MRPL16, MRPL23, MRPL33, MRPS15, MRPS16, MRPS7, MTCH2, MX1, MX2, MXD1, MYCBP2, MYL6, MYLIP, MZT2A, NCF4, NDUFAB1, NDUFB6, NDUFS6, NDUFS7, NDUFV2, NENF, NETO2, NFKBIA, NFKBIE, NKG7, NMB, NPC1, NRBP1, NUCB1, NUDT1, NUDT21, OASL, OGFR, OPTN, OSM, OTUB1, P2RY10, PARK7, PARP1, PDGFA, PDIA6, PFDN5, PFN1, PGAM1, PGK1, PHB2, PHTF2, PI3, PIM2, PKM, PLAAT4, PLAU, PLAUR, PLEK, PLGRKT, PML, PMVK, PPDPF, PPP1R16B, PPP4R2, PRDX3, PRF1, PRMT2, PRPS2, PRRC2C, PSAP, PSMA4, PSMA5, PSMA6, PSMA7, PSMB10, PSMB2, PSMB5, PSMB6, PSMB7, PSMB8, PSMB9, PSMC1, PSMC3, PSMD1, PSMD11, PSMD14, PSMD2, PSME2, PSTPIP1, PTGER2, PTGER4, PTP4A2, PTPN1, PTPRC, RAB11FIP1, RAB20, RAB2A, RAC1, RACK1, RALA, RALY, RAN, RANBP1, RBCK1, RBPJ, RCL1, RDX, RGS1, RHOG, RIGI, RIPK2, RNF24, RPA3, RPL10A, RPL13, RPL13A, RPL22, RPL24, RPL26, RPL29, RPL3, RPL36A, RPL37, RPL38, RPL7, RPS10, RPS16, RPS21, RPS25, RPS28, RPS4Y1, RPS6, RPS7, RPS8, RSAD2, RTP4, RWDD1, S100A12, S100A4, S100A8, S100A9, SAMSN1, SAT1, SDCBP, SDHB, SERBP1, SERPINA1, SERPINB1, SERPINH1, SH2D1A, SH2D2A, SLAMF1, SLBP, SLC25A3, SLC25A6, SLC2A3, SLC31A2, SLIRP, SMARCB1, SMC3, SMC4, SMCHD1, SMCO4, SMS, SNRNP35, SNRPB, SNRPD2, SNX10, SNX6, SOCS1, SOCS2, SOCS3, SOD2, SP110, SP140, SPI1, SPN, SPSB1, SRGN, SRP14, SRPK2, SRSF7, SSRP1, ST13, STAT2, STAU1, STK17A, STMN1, STRAP, STX11, SUB1, SYNE1, SYNJ2, TAF1D, TANK, TAP1, TBX21, TCP1, TERF2IP, TESPA1, TIMM10, TIMP1, TK1, TKT, TMEM106C, TMEM126B, TMEM183A, TMSB10, TNF, TNFAIP6, TNFRSF14, TNFRSF1B, TNFRSF4, TNFSF10, TNFSF14, TNIP2, TOMM20, TOP1, TPI1, TPM3, TPM4, TPT1, TRAF1, TRAFD1, TRANK1, TRIM21, TRIM25, TSC22D3, TSHZ2, TSPO, TUBA1B, TUFM, TXN, TXNIP, TXNRD1, TYMP, TYMS, TYROBP, UBA52, UBC, UBE2B, UBE2C, UBE2L3, UBE2L6, UCK2, USP18, UTY, VAMP4, VAMP5, VDAC1, VOPP1, WARS1, WIPF1, YBX1, YEATS4, YWHAH, ZBP1, ZBTB43, ZC3HAV1, ZFY, ZWINT

Column: 41467_2023_36637_MOESM8_ESM.xlsx-Figure_S4D-Unnamed_2; 41467_2023_36637_MOESM8_ESM.xlsx-Figure_S4D-Unnamed_6
Genes (149): AKT2, AKT3, ARHGDIA, ARHGDIB, ATF4, ATG12, BAX, BBC3, BIRC3, C2, C3, C4A, C5, C6, C7, CALM3, CALML5, CAMK2B, CAPN2, CASP2, CASP7, CCL2, CCND1, CCND2, CCNE1, CCNE2, CD40, CD82, CDC20, CDC42, CDK1, CDKN1A, CDKN2A, CDKN2C, COL1A2, COL2A1, COL9A2, COL9A3, CREB5, CSF1, CTSB, CTSC, CTSF, CTSO, CXCL1, CXCL2, CXCL8, CYBA, CYCS, DDB2, DDIT4, EI24, EIF2S1, FAS, FGFR1, FOSB, FOSL1, FOXO3, GADD45A, GBP1, GBP2, GNAI2, GNAQ, GNG5, GRB2, HDAC2, HRAS, HRK, HSP90AA1, HSP90B1, HSPA8, ICAM1, IGFBP3, IL17B, IRS1, ITGA2, ITGA3, ITGB4, ITGB6, ITPR2, JAG1, JAK1, JUN, KRT14, KRT15, KRT17, KRT18, KRT19, KRT23, LAMB3, LMNB1, MAD2L1, MAP1LC3B, MAP2K3, MAPK13, MAPK8, MCM3, MCM6, MMP14, MYC, NFKBIA, NGF, NGFR, NR4A1, ORC1, OSMR, PARP1, PCNA, PDGFC, PERP, PIK3R1, PKMYT1, PLAU, PMAIP1, PRKDC, PRLR, PTTG1, RAC1, RAP1B, RBL1, RELA, RELB, RHEB, RHOA, RIPK2, SERPINB5, SERPINE1, SFN, SGK1, SHC1, SIVA1, SKP1, SKP2, TFDP1, TICAM1, TP53AIP1, TRAF1, TRAF2, TRAF3IP2, TRAF4, TUBA1A, TUBA4A, TXNIP, VDAC1, VDAC2, WEE1, YWHAE, YWHAH, YWHAZ
